Paper: PMC10703723 (part 2 of 3)
Gene lists read by software from the paper's tables and supplementary files (Rummagene). Names were converted to human gene symbols, whatever the organism studied; row order is not kept.

Column: mmc6.xlsx-LV_LOC283683vsLV_Mock-gene_name
Caption: Supplementary data 6
Genes (2000): A4GALT, AAAS, AASDHPPT, AATF, ABCA3, ABCC3, ABCE1, ABHD12, ABHD17A, ABHD5, ABLIM1, ABR, ACADS, ACER3, ACHE, ACOT1, ACOT2, ACTMAP, ACTN4, ACVR2A, ACYP2, ADAM11, ADAM15, ADAMTS7, ADAMTSL4, ADAMTSL5, ADAP1, ADAT3, ADCK2, ADCK5, ADCY5, ADGRB1, ADGRE5, ADGRL2, ADK, ADM2, ADORA1, ADRA2C, ADRB1, ADRM1, AGAP3, AGBL5, AGPAT1, AGPAT2, AGPS, AGTPBP1, AJM1, AKAP8L, AKNA, AKR1B1, AKT1S1, ALCAM, ALDH16A1, ALDH4A1, ALG3, ALKBH4, ALKBH7, ALS2CL, AMDHD2, AMIGO1, ANAPC13, ANKRD11, ANKRD13A, ANKRD13B, ANKRD9, ANKUB1, ANLN, ANXA8, AP1B1, AP1G2, AP1M2, AP2A1, AP2B1, AP3D1, AP5B1, AP5S1, APBA2, APBA3, APBB1, APC2, APEX1, APLN, APLP1, APOBEC3F, APOC1, APOOL, AQR, ARAP1, ARFGAP1, ARFGAP2, ARFRP1, ARHGAP23, ARHGAP27, ARHGAP29, ARHGAP33, ARHGAP39, ARHGAP45, ARHGDIA, ARHGDIB, ARHGEF1, ARHGEF18, ARHGEF2, ARID3A, ARID5A, ARK2N, ARL15, ARL2, ARL2BP, ARL4A, ARL5A, ARL6, ARL6IP1, ARL8A, ARMC1, ARMC7, ARPC1A, ARPP19, ARRB2, ARRDC1, ARSA, ARSK, ASIC1, ASNSD1, ASPHD1, ASPM, ASPNAT, ASPSCR1, ATAD2, ATAD3B, ATAD5, ATF3, ATF4, ATF5, ATG101, ATG4D, ATL2, ATN1, ATOSB, ATP11C, ATP13A2, ATP1A3, ATP23, ATP5F1D, ATP5MC2, ATP5MF, ATP5MJ, ATP5MK, ATP6V1A, ATP6V1F, ATP8A1, ATR, ATXN2L, AUH, AURKAIP1, AURKC, AXL, B3GAT2, B3GLCT, B3GNT7, B3GNT9, B4GALNT1, B4GALNT3, B4GALNT4, B4GALT2, B4GALT7, BACE2, BAD, BAG3, BAHCC1, BAIAP2, BATF3, BAX, BAZ1A, BBC3, BBLN, BBS5, BCAM, BCAR1, BCAT2, BCL2L1, BCL2L12, BCL3, BCL7C, BCL9, BCL9L, BCLAF1P2, BEAN1, BEX3, BGN, BHLHE40, BHLHE41, BICRA, BIN1, BIN3, BIRC2, BIRC3, BLOC1S2, BLOC1S3, BMF, BMI1, BMPR1A, BOD1, BOK, BOLA2B, BPNT2, BRD2, BRD3, BRF1, BRI3, BRIP1, BRK1, BRSK1, BTBD2, BTF3L4, BTN2A2, C11orf68, C12orf57, C13orf46, C16orf46, C17orf113, C19orf25, C19orf53, C1GALT1, C1QL1, C1S, C1orf159, C2CD4C, C6orf132, C8orf76, C8orf82, C9orf78, CA10, CA11, CA13, CACFD1, CACNA2D1, CACNB1, CACNG7, CADM4, CALM3, CAMK2N2, CAMK4, CAMSAP1, CAMSAP3, CARHSP1, CASP3, CBARP, CBX6, CC2D1A, CCDC102A, CCDC106, CCDC107, CCDC120, CCDC124, CCDC134, CCDC137, CCDC24, CCDC57, CCDC61, CCDC69, CCDC71L, CCDC85C, CCDC88B, CCDC88C, CCDC9, CCDC97, CCDC9B, CCL20, CCNC, CCNE2, CCNJ, CCR10, CCZ1, CD99, CDC34, CDC37, CDC42BPG, CDC42EP1, CDC42EP5, CDK10, CDK16, CDK18, CDK5, CDK6, CDKN1A, CDKN2A, CDR2L, CDT1, CEBPA, CEBPB, CELSR2, CENPB, CENPE, CENPK, CENPN, CENPU, CEP131, CEP135, CEP170B, CEP290, CEP350, CEP43, CEP57L1, CEP78, CEP85L, CEP97, CERCAM, CERS4, CES2, CFAP119, CFAP184, CFL1, CHAC1, CHCHD10, CHD3, CHERP, CHID1, CHLSN, CHMP2B, CHPF, CHPF2, CHRFAM7A, CHRM4, CHST2, CHST3, CHST7, CHTF18, CHTF8, CIAO2B, CIB2, CIC, CIMAP1B, CIP2A, CISD3, CITED4, CIZ1, CLASRP, CLDN15, CLIP2, CLK3, CLN6, CLPP, CLPTM1, CLSPN, CLTA, CLTB, CNN2, CNOT12, CNOT3, CNOT6, CNPPD1, CNST, COA8, COL12A1, COL16A1, COL18A1, COL1A1, COL27A1, COL4A2, COL6A2, COL7A1, COMMD2, COMMD6, COMTD1, COPS2, COPS9, CORO7, COX6A1, COX6B1, COX7C, COX8A, CPLX1, CPNE3, CPT1C, CPTP, CRAT, CRMP1, CROT, CRTC1, CRTC2, CSF1, CSF3, CSGALNACT2, CSNK1E, CSNK1G2, CSNK2B, CST3, CSTB, CTDNEP1, CTDP1, CTNNAL1, CTPS1, CTSA, CTSD, CTSZ, CTU1, CTU2, CTXN1, CUEDC2, CUL5, CYB561D2, CYB5R3, CYB5R4, CYBA, CYC1, CYLD, CYP2S1, CYYR1, DAGLA, DAPK3, DAZAP1, DBNDD1, DBNDD2, DBP, DCAF13, DCAKD, DCK, DCPS, DCTN1, DCUN1D1, DCUN1D2, DCUN1D4, DDA1, DDI2, DDIT4, DDR1, DDR2, DDRGK1, DDX23, DDX52, DDX60, DDX60L, DEAF1, DEDD2, DENND2B, DENR, DESI1, DESI2, DGAT1, DGKE, DHCR7, DHFR, DHRS2, DHX34, DHX36, DHX40, DHX58, DIPK1B, DISP2, DKK1, DLGAP3, DLGAP4, DLGAP5, DLX2, DMKN, DMTN, DMWD, DNAJB14, DNAJB2, DNAJC14, DNAJC4, DNAJC9, DNASE1L1, DNASE2, DNER, DNM1, DNM1L, DNPH1, DOC2A, DOHH, DOK7, DOT1L, DPF1, DPP7, DPP8, DPY19L1, DPYD, DPYSL2, DRAP1, DRC10, DRC4, DSCC1, DTX2, DUS3L, DUSP5, DUSP9, DVL1, DVL2, DVL3, DYNC2H1, DYRK1B, DYSF, E2F7, EBI3, ECE1, ECT2, EDF1, EEF1A2, EFHB, EFNB3, EFR3B, EGFL7, EGR1, EHBP1L1, EHD1, EHD2, EIF3C, EIF3G, EIF6, ELF1, ELF3, ELK1, ELL, ELL2, ELMOD1, ELOF1, EMC10, EMC6, EMC8, EMD, EML2, EMP3, ENDOG, ENDOV, ENGASE, ENKD1, ENPP1, ENSA, EPB41L1, EPB41L5, EPHA10, EPHB3, EPHB4, EPN1, EPOP, EPS8L2, ERBB2, ERCC1, EREG, ERF, ERFE, ERP29, ERVV-2, ESAM, ESCO1, ESRP2, ETFB, EVA1B, EVC, EVI5, EVI5L, EVPL, EYA3, F2RL1, F8A2, FADS2, FADS3, FAHD2A, FAM156A, FAM171A2, FAM181B, FAM199X, FAM219A, FAM234A, FAM43A, FAM50A, FAM76B, FANCB, FANCD2, FANCM, FARSA, FASN, FAU, FBL, FBRS, FBXL16, FBXL19, FBXL7, FBXL8, FBXO10, FBXO17, FBXO27, FBXO3, FBXO41, FBXO6, FBXW12, FBXW5, FCHSD1, FCSK, FDXR, FGD1, FGF2, FGF5, FGFR1OP2, FGFR3, FGFRL1, FHL2, FHL3, FIZ1, FJX1, FKBP10, FKBP11, FKBP2, FKBP8, FKRP, FLAD1, FLNA, FLOT2, FMNL1, FN1, FNDC3A, FOSL1, FOXC2, FOXD1, FOXD2, FOXD4, FOXK2, FOXL1, FOXM1, FOXO6, FOXP4, FRMD8, FRS2, FSCN1, FTH1, FURIN, FUS, FXR2, FXYD5, G2E3, G6PC3, GAA, GAL, GALK1, GALNT7, GAMT, GAS2L1, GATAD2A, GATD1, GCFC2, GCLM, GDF11, GDF15, GEN1, GET4, GFER, GGA1, GGH, GGN, GGT7, GIGYF1, GIPC1, GJA1, GLI2, GLI4, GLIPR1, GLIS2, GLMN, GLRX3, GLS, GMIP, GMNC, GNA13, GNB2, GNB3, GNB4, GNG5, GNRH2, GOLT1B, GPAA1, GPANK1, GPATCH4, GPC1, GPD1L, GPN3, GPR137, GPRC5C, GPSM1, GRAMD1A, GREB1, GRHPR, GRIN2C, GRIN2D, GRINA, GRIPAP1, GSK3A, GTF2A2, GTF2F1, GUSB, H1-10, H2AJ, HABP4, HACD4, HACL2, HAGHL, HAUS3, HCFC1R1, HCFC2, HCN2, HDAC10, HDAC5, HDAC7, HDGFL2, HELLS, HELZ2, HERC3, HERC4, HERC5, HES4, HES6, HEXIM1, HGH1, HGS, HIBCH, HIC2, HIGD1A, HIGD2A, HILPDA, HIP1R, HIRIP3, HMBS, HMG20B, HMGA1, HMOX1, HMOX2, HNRNPAB, HNRNPH3, HNRNPUL1, HOOK3, HOXA4, HOXB2, HOXB3, HOXB4, HOXC10, HOXC4, HOXC8, HOXC9, HOXD1, HOXD11, HOXD9, HPS6, HRH1, HS1BP3, HSD17B11, HSD17B14, HSF1, HSF2, HSPA14, HSPA1A, HSPA1B, HSPB1, HSPBP1, HTR7, HYAL2, ICAM1, ICE2, IER2, IER3IP1, IER5, IER5L, IFIH1, IFIT1, IFITM3, IFT140, IFT46, IGFALS, IGFBP4, IGFBP7, IK, IL17RC, IL1A, IL27RA, IL31RA, IL6ST, ILRUN, IMPA1, IMPA2, INAFM1, INAVA, INF2, ING4, INHBB, INO80E, IPMK, IPO5, IQCJ-SCHIP1, IRAK1, IRF2BP1, IRF2BPL, IRF3, IRS1, IRX3, ISOC1, ITGA2, ITGA3, ITGB4, ITPKC, ITPR2, ITPR3, JAG2, JAZF1, JDP2, JKAMP, JOSD2, JUNB, JUND, JUP, KAT2A, KAT5, KATNAL1, KATNBL1, KAZALD1, KCNAB2, KCND2, KCNH3, KCNK6, KCNN4, KCTD11, KCTD17, KCTD9, KDM3A, KDM6B, KHDRBS3, KHSRP, KIAA0930, KIAA1217, KIF14, KIF18A, KIF20B, KIF26B, KIF4B, KIF7, KIFC2, KIFC3, KIRREL2, KISS1R, KITLG, KLC2, KLC3, KLF13, KLF16, KLF2, KLF4, KLHDC8B, KLHL30, KMT2B, KMT2D, KMT5C, KNL1, KNTC1, KRAS, KREMEN2, KRI1, KRIT1, KRT80, KXD1, LAGE3, LAMA5, LAMB2, LASP1, LBX1, LCN2, LCORL, LCP1, LDB1, LDHA, LDHB, LDLR, LEMD2, LENG1, LENG8, LGALS3, LIF, LIFR, LIMD2, LIME1, LIMK1, LIN7C, LIPA, LIPE, LITAF, LMAN2, LMF1, LMF2, LMNA, LMTK3, LOC102724023, LOC102724594, LONP1, LOXL4, LPIN3, LRATD2, LRFN3, LRFN4, LRP10, LRP3, LRP5, LRPPRC, LRRC20, LRRC23, LRRC57, LRRN4, LSM10, LSM7, LSR, LSS, LTB, LTBP3, LTBP4, LY6K, LYPLA2, LZTR1, LZTS2, MACROD1, MADCAM1, MAF1, MAFF, MAFK, MAGI2, MAGOH, MALL, MALT1, MANEAL, MAOA, MAP1LC3A, MAP1S, MAP2K2, MAP2K7, MAP3K10, MAP3K11, MAP3K2, MAP3K6, MAP7D1, MAPK3, MAPK8, MAPK8IP1, MAPK8IP2, MAPK8IP3, MAPT, MARK4, MATN1, MATR3, MAVS, MAZ, MBD6, MBOAT2, MBOAT7, MCAT, MCCC2, MCOLN1, MCRIP1, MCRIP2, MDH1, MDK, MEA1, MED15, MED22, MED25, MEF2D, MEGF6, MEGF8, MEIS3, MELTF, MEN1, METRN, METRNL, MEX3A, MEX3D, MFSD1, MFSD12, MGAT3, MGAT4B, MGRN1, MICAL1, MICALL2, MICOS13, MIDEAS, MIDN, MIIP, MINK1, MIS18BP1, MISP, MKNK2, MKS1, MLLT1, MLLT6, MLST8, MMAB, MMACHC, MME, MN1, MNMIP1, MNT, MNX1, MOB2, MOB3A, MOCS2, MOGS, MORN1, MOSPD3, MPC1, MPG, MPZL1, MRC2, MRFAP1L1, MRM1, MROH6, MRPL12, MRPL19, MRPL24, MRPL28, MRPL4, MRPL42, MRPL55, MRPS12, MRPS34, MRPS5, MRPS6, MRTFA, MST1R, MSX1, MT-ATP8, MT-CO2, MT-CO3, MT-CYB, MT-ND1, MT-ND3, MT-ND4L, MT-ND5, MT2A, MTA1, MTREX, MTSS2, MUS81, MVD, MVK, MXD3, MYADM, MYBL1, MYC, MYDGF, MYEOV, MYG1, MYH9, MYL6B, MYL9, MYNN, MYO1B, MYPOP, MYSM1, MZF1, MZT2B, N4BP3, NAA10, NAA15, NAA16, NAA60, NAA80, NAB2, NACC1, NACC2, NAP1L1, NAPRT, NAT14, NBEA, NBEAL2, NBN, NCAPG, NCDN, NCEH1, NCF1, NCKAP5L, NCLN, NCOR2, NDC1, NDOR1, NDRG2, NDUFA1, NDUFA3, NDUFAF4, NDUFAF8, NDUFB10, NDUFC1, NDUFS7, NECTIN2, NEDD1, NEDD4, NEDD8, NEK7, NELFA, NEXN, NFATC2, NFE2L1, NFIC, NFIX, NFKBIB, NHERF2, NHP2, NHSL3, NIBAN2, NINJ1, NIPSNAP2, NKD2, NKIRAS2, NLRX1, NME2, NME3, NME4, NOG, NOMO2, NOP10, NOP14, NOP53, NOSIP, NPAS1, NPC2, NPIPB13, NPRL3, NQO1, NR1D1, NR1H2, NR4A1, NRG2, NRIP1, NSDHL, NSFL1C, NSMF, NT5C, NT5M, NTN4, NTSR1, NUBP2, NUCB1, NUDC, NUDT1, NUDT16, NUDT22, NUDT3, NUDT8, NUMBL, NUP155, NUP214, NXN, NXPH4, NYAP1, OAS2, OAT, OBSCN, OBSL1, ODR4, OGFR, OLR1, OPLAH, OPN3, ORAI2, OSBPL5, OSBPL8, OSCAR, OSGIN1, OST4, OTUD5, OTULIN, OXR1, P2RX4, P3H2, P3H3, PABPN1, PACSIN3, PADI2, PAF1, PAK4, PALD1, PALM, PANX2, PAQR4, PAQR6, PAQR7, PARD6A, PATZ1, PAX2, PAX6, PCBP1, PCBP2, PCBP4, PCDH1, PCGF2, PCGF5, PCK2, PCSK1N, PCSK4, PCYT2, PDAP1, PDCD6IP, PDCD7, PDGFB, PDGFC, PDLIM7, PDXK, PDXP, PDZK1IP1, PEA15, PEG10, PERM1, PFDN4, PFDN6, PFKL, PFN1, PGAP6, PGGHG, PGK1, PGLS, PGM5, PGPEP1, PHF21B, PHLDA2, PHLDA3, PHLDB1, PHLDB3, PHLPP2, PHRF1, PIAS4, PIDD1, PIERCE1, PIGK, PIGQ, PIGT, PILRB, PIN4, PINX1, PIP5K1C, PITHD1, PITPNM1, PITX1, PKD1, PKMYT1, PKN1, PKN2, PKN3, PKP3, PLA2G4A, PLCB3, PLCB4, PLCD3, PLCXD3, PLD3, PLD6, PLEC, PLEKHB1, PLEKHF1, PLEKHF2, PLEKHG2, PLEKHG5, PLEKHH3, PLEKHJ1, PLEKHM1, PLEKHN1, PLOD2, PLOD3, PLPPR3, PLS3, PLXND1, PMAIP1, PML, PMS1, PNKP, PNMA1, PNPLA2, POGLUT1, POLD2, POLE2, POLM, POLR1F, POLR2E, POLR2F, POLR2J, POLR2L, POM121, POM121C, POU6F1, PPAT, PPDPF, PPFIA3, PPP1R12A, PPP1R12C, PPP1R13L, PPP1R14B, PPP1R15A, PPP1R18, PPP1R21, PPP1R26, PPP1R35, PPP1R37, PPP1R3C, PPP1R9B, PPP2CA, PPP2R1B, PPP2R3A, PPP2R3B, PPP4C, PPP4R2, PPP4R4, PPP5C, PPP6R1, PRAG1, PRCC, PRDX5, PRELID1, PREX1, PRICKLE3, PRKAA1, PRKACA, PRKAR1B, PRKAR2B, PRKCSH, PRKCZ, PRKD2, PRKRIP1, PRMT2IP, PROB1, PROSER2, PRPF40B, PRR12, PRR16, PRR22, PRR7, PRRC2A, PRRC2B, PRRG4, PRRT3, PRXL2B, PSENEN, PSMA3, PSMB10, PSMD3, PSMD4, PSME1, PSMF1, PSPC1, PTBP1, PTBP3, PTCD3, PTGER1, PTGES2, PTK6, PTMS, PTOV1, PTP4A3, PTPA, PTPN13, PTPN18, PTPN23, PTPRH, PTPRU, PTRHD1, PUS7, PUS7L, PWWP2B, PXDC1, PXDN, PYCR1, PYCR3, QSER1, R3HCC1, R3HCC1L, R3HDM4, RAB11B, RAB11FIP2, RAB11FIP3, RAB11FIP4, RAB13, RAB35, RAB3IL1, RAB40C, RAB5IF, RABEP2, RABL2B, RABL3, RABL6, RAC3, RAF1, RAI1, RALGAPA1, RALGDS, RALY, RAP1A, RAP1GAP2, RAP2A, RAPGEF1, RAPGEF3, RARA, RASA3, RASGRP2, RASSF8, RAVER1, RBBP9, RBCK1, RBM10, RBM14, RBM15B, RBM19, RBM27, RBM38, RBM42, RBPMS2, RBX1, RCBTB2, RECQL4, REEP2, REEP6, RELB, RELCH, REPIN1, RERE, REX1BD, REXO1, RFNG, RFX2, RFXANK, RGL2, RGP1, RGPD3, RGPD6, RGS19, RHBDD3, RHOC, RHOD, RHOF, RHPN1, RIDA, RIF1, RILP, RILPL1, RIMOC1, RIN1, RING1, RIOX1, RIPOR1, RLF, RMI1, RNASEK, RNF126, RNF144B, RNF166, RNF167, RNF182, RNF187, RNF2, RNF208, RNF215, RNF216, RNF220, RNF25, RNF31, RNF44, RNH1, RNPEPL1, ROGDI, RPL11, RPL22, RPL22L1, RPL26, RPL27, RPL27A, RPL28, RPL32, RPL36, RPL36AL, RPL41, RPL8, RPP30, RPP38, RPP40, RPS11, RPS13, RPS15, RPS19BP1, RPS21, RPS25, RPS26, RPS28, RPS29, RPS6KA3, RPSA2, RRAS, RRBP1, RSPRY1, RTN4R, RTN4RL2, RUSC2, RUSF1, RUVBL2, RXRA, RYR2, S100A11, S100A2, S100A3, S100A6, S100PBP, SACK1A, SACK1H, SAFB, SAFB2, SAMD1, SAMD10, SAMD8, SAP30, SAPCD2, SBK1, SBNO2, SCAF1, SCAMP4, SCAND1, SCARA3, SCARA5, SCARB1, SCN9A, SCNM1, SCO2, SCRIB, SCX, SCYL1, SCYL2, SDC3, SDF2L1, SDF4, SEL1L3, SELENOF, SELENOW, SEM1, SEMA3B, SEMA3F, SEMA6A, SEMA6B, SENP3, SERF2, SERINC2, SERPINH1, SESN2, SETD1A, SF3A2, SF3B4, SFN, SFPQ, SFT2D2, SGMS2, SGO2, SGSH, SGTA, SH2B1, SH3BGRL, SH3BP1, SH3GL1, SH3GLB1, SH3GLB2, SH3PXD2B, SHANK1, SHARPIN, SHB, SHBG, SHC1, SHC2, SHISA4, SHROOM1, SHROOM3, SHTN1, SIDT2, SIGIRR, SIGLEC15, SIKE1, SIL1, SIM2, SIPA1, SIPA1L3, SIRT6, SIX5, SKA1, SKA2, SKOR1, SKP2, SLC12A7, SLC12A9, SLC16A13, SLC16A7, SLC19A1, SLC1A5, SLC25A1, SLC25A10, SLC25A22, SLC25A25, SLC25A29, SLC25A6, SLC29A4, SLC2A1, SLC2A13, SLC2A3, SLC2A4RG, SLC2A6, SLC35D1, SLC35H1, SLC36A4, SLC38A10, SLC38A5, SLC38A7, SLC39A10, SLC39A3, SLC43A1, SLC43A2, SLC44A1, SLC48A1, SLC67A1, SLC6A8, SLC6A9, SLC7A5, SLC8B1, SLC9A6, SLC9A8, SLF1, SLIRP, SLX9, SMAD7, SMARCA4, SMARCC2, SMARCD2, SMARCD3, SMC4, SMC5, SMC6, SMIM11, SMO, SMPD1, SMYD3, SNAPC2, SNAPC4, SNRNP35, SNRNP48, SNRNP70, SNRPA, SNRPC, SNTA1, SNX16, SNX21, SNX33, SNX4, SNX6, SNX8, SOCS1, SORBS3, SOX12, SOX18, SP2, SPAST, SPATA25, SPATA9, SPATC1, SPCS3, SPDL1, SPHK2, SPINDOC, SPNS2, SPOCK1, SPPL2A, SPPL2B, SPRED3, SPRN, SPSB2, SPSB3, SPTBN2, SRC, SREBF1, SREK1IP1, SRF, SRPRA, SRPX2, SRRT, SRSF1, SRSF3, SRXN1, SS18L2, SSBP4, SSH3, SSNA1, SSX2IP, STAG1, STC2, STIMATE, STK11, STK17A, STK17B, STK25, STMN3, STRN3, STRN4, STUB1, STX4, STXBP3, STXBP5L, STYX, SUB1, SUCLA2, SUCO, SUGP1, SUPT5H, SURF2, SURF4, SURF6, SUZ12, SYDE1, SYMPK, SYNGR2, SYNPO, SYT16, SYTL1, SZRD1, TACO1, TAF10, TAF12, TAGLN, TAOK2, TARBP2, TAX1BP3, TBC1D10A, TBC1D15, TBC1D16, TBC1D2, TBKBP1, TBX2, TCEAL3, TCF3, TCF7L1, TCIRG1, TEAD2, TEKTIP1, TENT2, TESK1, TFPT, TGFB1, TGFB1I1, TGFBI, THAP7, TICAM1, TIMM13, TIMM17B, TJP2, TLCD2, TLE2, TLE3, TLE5, TMBIM4, TMC6, TMEFF1, TMEM102, TMEM106B, TMEM109, TMEM11, TMEM115, TMEM129, TMEM141, TMEM147, TMEM161A, TMEM170A, TMEM175, TMEM184A, TMEM184B, TMEM200B, TMEM250, TMEM256, TMEM259, TMEM38B, TMEM54, TMEM64, TMF1, TMSB10, TMTC3, TMUB1, TMX3, TNC, TNFAIP2, TNFAIP3, TNFAIP6, TNFRSF12A, TNFRSF14, TNFRSF19, TNFSF12, TNFSF18, TNFSF9, TNK1, TNK2, TNNT1, TNPO1, TNRC18, TNS2, TOMM40, TONSL, TOP1MT, TOP2A, TOR4A, TOX2, TP53I11, TP53INP2, TPGS1, TPM2, TPRA1, TPRN, TRABD, TRAF4, TRAF6, TRAPPC14, TRAPPC2L, TRIB3, TRIM11, TRIM26, TRIM28, TRIM36, TRIM41, TRIM56, TRIM7, TRIP10, TRIP6, TRIR, TRMT112, TRMT61A, TRNP1, TRPM4, TSC22D4, TSKU, TSLIG3C, TSNARE1, TSPAN1, TSPAN18, TSPAN4, TSPYL2, TSSC4, TTC13, TTC31, TTC9C, TTLL12, TTYH3, TUBB4B, TUBG1, TWF1, TWF2, TWSG1, TXNDC5, TXNRD2, TYMP, TYW1B, U2AF2, UBA52, UBALD1, UBALD2, UBE2D1, UBE2F, UBE2M, UBN2, UBTD1, UBTF, UBXN7, UEVLD, UGGT2, UGT8, ULK1, ULK3, UMAD1, UNC13D, UNC5A, UPK1A, UPP1, UQCC3, UQCR10, UQCRB, UQCRQ, URM1, USF2, USP1, USP45, USP49, USPL1, UTP20, VAMP2, VAMP3, VAMP4, VAMP7, VASP, VBP1, VDR, VEGFA, VEGFB, VEGFC, VGLL3, VGLL4, VKORC1, VMA21, VPS13B, VPS18, VPS51, VPS72, VSTM1, VWA1, WASHC4, WBP2, WDR18, WDR25, WDR36, WDR62, WDR74, WDR81, WDR90, WFS1, WHRN, WIZ, WNK2, WNK3, WNK4, WNT10B, WNT7A, WNT7B, WTIP, WWP1, XRCC1, XYLT2, YAF2, YBX1, YDJC, YEATS4, YIF1B, YJU2, ZBED5, ZBTB11, ZBTB4, ZBTB47, ZBTB7A, ZBTB7B, ZC3H12A, ZC3H18, ZC3H3, ZC3H4, ZC3H7B, ZDHHC12, ZDHHC17, ZDHHC18, ZDHHC24, ZER1, ZFP36, ZFP64, ZFPL1, ZFPM1, ZFTRAF1, ZGRF1, ZMPSTE24, ZNF107, ZNF142, ZNF205, ZNF219, ZNF221, ZNF254, ZNF280C, ZNF280D, ZNF282, ZNF292, ZNF296, ZNF316, ZNF319, ZNF358, ZNF384, ZNF385A, ZNF414, ZNF428, ZNF430, ZNF444, ZNF469, ZNF483, ZNF503, ZNF512B, ZNF513, ZNF524, ZNF547, ZNF574, ZNF579, ZNF581, ZNF598, ZNF607, ZNF626, ZNF628, ZNF629, ZNF639, ZNF646, ZNF654, ZNF700, ZNF703, ZNF710, ZNF714, ZNF746, ZNF768, ZNF777, ZNF837, ZNF865, ZNHIT2, ZNRD2, ZSWIM9, ZYX

Column: mmc3.xlsx-Up-mRNA-GeneSymbol
Caption: Supplementary data 3
Genes (495): ABCB5, ABTB1, ACAP1, ACOT4, ACP5, ACSL5, ADAM15, ADAM29, ADAP2, ADM, ADRA2A, AIFM3, AIM2, ALDOB, ALOX5, ALOX5AP, ANKRD22, ANPEP, AOAH, AP2A1, APBB1IP, APOBEC3B, APOBEC3H, APOC1, APOC2, APOC4, APOE, ARL11, ARL4C, ARMC12, ATG13, ATP6V0D2, AUP1, B3GNT6, B3GNT9, BAIAP2, BATF, BBC3, BCAN, BCAT1, BCL2A1, BCLAF1, BID, BIN2, BIRC5, BUB1B, C1QA, C1QB, C1orf162, C3AR1, C5AR1, CA2, CABP1, CADM1, CALHM6, CAMP, CAPG, CCL14, CCL18, CCL19, CCL2, CCL20, CCL23, CCL3, CCL3L1, CCL3L3, CCL4, CCL4L1, CCL7, CCL8, CCR1, CCRL2, CD14, CD163, CD1B, CD1E, CD28, CD36, CD37, CD3D, CD48, CD53, CD69, CD72, CD74, CD80, CDA, CDCP1, CDH23, CDK1, CELA1, CELF3, CETP, CH25H, CHI3L1, CHIT1, CIB2, CKMT1B, CLDN1, CLDN7, CLEC10A, CLEC12A, CLEC2B, CLEC4D, CLEC4E, CLEC5A, CLEC7A, CMTM7, COXFA4L3, CPVL, CR1, CRYBB1, CSF3R, CST7, CTSB, CTSH, CTSS, CXCL1, CXCL10, CXCL16, CXCL2, CXCL3, CXCL8, CXCR4, CYP19A1, CYRIA, CYRIB, CYTIP, DAXX, DCAF10, DCANP1, DCSTAMP, DEFB128, DENND2D, DHDH, DHRS9, DLGAP5, DMXL2, DNAAF11, DNAH14, DNAJC5B, DNASE2B, DOK2, DPEP2, DSC2, DYNLT5, EDNRB, EFHD2, EGF, EPSTI1, ERAP2, EVI2B, F13A1, FABP4, FABP5, FAM86B1, FBF1, FBXO2, FCER1G, FCGR1A, FCGR2A, FCGR2B, FCGR2C, FCGR3A, FDXR, FFAR2, FHAD1, FIZ1, FLRT1, FLT1, FMNL1, FNDC10, FOLR2, FPR3, FRS3, FXYD2, FYN, GAL, GATD1, GCHFR, GDF11, GIMAP2, GIMAP4, GIMAP7, GK, GLI3, GM2A, GMFG, GNG2, GOLGA7B, GPBP1, GPC4, GPNMB, GPR160, GPR65, GRAMD1A, GRK3, GRWD1, GTPBP3, GZMA, GZMK, H2BC9, HAMP, HCAR3, HCK, HCLS1, HCST, HHEX, HLA-DMA, HLA-DMB, HLA-DPA1, HLA-DPB1, HLA-DQA1, HLA-DQB1, HLA-DRA, HLA-DRB1, HLA-DRB4, HLA-DRB5, HLA-G, HMOX1, HOXB4, HOXB9, HPGD, HPSE, HS3ST1, HS3ST2, HSPA6, HTRA4, IBSP, IDO1, IGFBP1, IGSF6, IGSF8, IL18, IL18BP, IL1B, IL1R2, IL1RN, IL2RG, INPP5D, INPP5K, INSM1, IQGAP2, IRAG2, ITGA4, ITGAX, ITGB7, IZUMO1R, JAKMIP2, JPT1, KCNG4, KCNJ15, KCNMB2, KCNN4, KCP, KDM2B, KIAA0319, KIF20A, KIF2A, KLHDC7B, KLRF1, KMO, KPRP, KRT31, KRT73, KRTAP1-3, KRTAP19-8, LAIR1, LAIR2, LAPTM5, LAT2, LCP1, LDLR, LGALS2, LILRA2, LILRA3, LILRB2, LILRB3, LIPA, LPL, LPXN, LSP1, LTB, LY96, LYN, MAB21L2, MACROH2A1, MAF, MALT1, MAN1A1, MAPK13, MAPK15, MATK, MCUB, MFSD6L, MGST1, MICAL2, MILR1, MMP1, MMP12, MMP7, MNDA, MREG, MS4A14, MS4A4A, MS4A6A, MS4A6E, MS4A7, MSR1, MT1G, MYO7A, NCF1, NCF4, NEIL1, NFE2L3, NIPA1, NKG7, NLRC4, NLRP12, NLRP3, NPAT, NPL, OAS1, OGFRL1, OMP, OPN3, OR10G2, OR4D6, OR4N2, OSGIN1, OTULINL, OTX2, PAEP, PAG1, PARVG, PCLAF, PDPN, PECAM1, PIK3AP1, PIK3CG, PILRA, PKIB, PLA2G10, PLA2G7, PLAUR, PLBD1, PLCG2, PLEK, PLEK2, PLEKHG4, PLEKHG7, PLIN2, PLIN5, PLP1, PLPP4, PLTP, PML, PNPLA5, PNPO, PODXL, POU2AF1, POU2F2, PPP1R14D, PRKAB1, PRKCB, PRRT1, PSAP, PSTPIP1, PTGS1, PTK7, PTPN6, QKI, RAB42, RAC2, RAPGEF3, RASGEF1B, RASGRP4, RENBP, RGS18, RHOH, RIPK3, RNASE1, RNASE2, RNASE6, RNF185, RRM2, RSPO3, S100A8, S100A9, S100Z, S1PR4, SAA1, SAMSN1, SBF1, SCARB1, SDCBP, SDS, SELENOP, SELPLG, SERPINA1, SERPINA10, SERPINE1, SERPINF1, SGSH, SIGLEC1, SIGLEC12, SIGLEC7, SIGLEC9, SKA3, SLAMF1, SLAMF7, SLAMF8, SLAMF9, SLC15A3, SLC16A10, SLC18B1, SLC1A3, SLC22A1, SLC22A13, SLC25A19, SLC2A5, SLC31A2, SLC37A2, SLC46A2, SLC66A1, SLC6A8, SLC7A7, SMCO4, SMIM29, SMPD4, SMPDL3A, SNAI1, SNCA, SNX10, SNX20, SOD2, SOWAHD, SP140, SPATA9, SPC25, SPI1, SPP1, SPPL2B, ST6GALNAC2, STAP1, STRIP2, STXBP2, SYT10, TACC2, TACC3, TACR1, TASL, TBXAS1, TFEC, THAP1, THEMIS2, TIGAR, TIPE2, TLE2, TLR1, TM4SF19, TMC6, TMEM156, TMEM174, TMEM176B, TMEM273, TMEM71, TMT1B, TNFSF10, TNFSF13B, TNFSF8, TRAF3IP3, TREM1, TREM2, TREX1, TRIM69, TRPC5OS, TRPM1, TXK, TYROBP, UBASH3B, UBE2G1, UCP2, UCP3, ULBP1, VAV1, VMO1, VSIG4, WASHC2C, ZDHHC13, ZFP36L2, ZMYND15, ZNF267, ZNF692, ZNF70
